Paper: PMC9882168
Gene lists read by software from the paper's tables and supplementary files (Rummagene). Names were converted to human gene symbols, whatever the organism studied; row order is not kept.

Column: media-1.xlsx-TableS3-Target
Caption: PELO and compared these effects with single gene knockdown using a dual-sgRNA expression vector70 (**Table S1**)
Genes (14): RBM12, EXOSC2, ZC3H3, MCTS1, TSC1, PELO, CNOT9, SAMD4B, DDX17, MTOR, EIF4G2, DENR, RHEB, DDX24
